Paper: PMC12099774
Source: Rummagene, which extracts columns of genes from supplementary tables. Genes are given as human symbols even where the study used another organism, and not in the table's order.

Column: mmc1.docx-1-Cytokines
Genes (6): IL4, IL10, IL17A, IL2, IL6, IL5

Column: mmc1.docx-7-Gene
Genes (24): CARD11, EHMT1, TINF2, MYCN, MYH9, GRHPR, SMO, POGZ, CACNA1G, RAD21, TBX6, TRPM4, PLEC, KIF1A, BRCA2, CASP10, IGF2R, NBEA, INSR, GATA4, ATRX, CDON, KRT10, ATP7A
